Paper: PMC9903323 (part 2 of 2)
Source: Rummagene, which extracts columns of genes from supplementary tables. Genes are given as human symbols even where the study used another organism, and not in the table's order.

Column: pr2c00513_si_003.xlsx-statistics-leading_gene_symbol
Caption: pr2c00513_si_003.xlsx
Genes (2393): TKT, ANGPTL2, HAPLN3, FAM234B, SOD2, SEZ6L, MGAT3, COA3, PDCD6IP, NAA15, CNTFR, NME1, PPBP, KCNN3, AK2, ATP5F1A, CS, F10, SNRPN, CHI3L1, CNN3, ATP6V1E1, SHH, SLITRK4, CREG2, IGFALS, SYNCRIP, CCL18, COL21A1, NUTF2, UNC5B, CSTF2, APOA2, CRELD1, LRP2, UBE2V1, PGLS, COA4, KIAA0319L, ANGPT2, MEGF8, LRRC17, QDPR, PLOD2, PLA2G15, NOLC1, RPL28, FN1, UAP1, LRRFIP1, LRRC4C, KPNB1, PAMR1, FREM2, FTL, GXYLT1, EFCAB14, ENO1, NPEPPS, ZP2, TENM1, COL1A1, CPVL, DKK2, NUP93, WBP2, PTPRZ1, PRKCSH, SBSN, COL4A2, OAT, PSMA1, KRT18, COL15A1, GPR180, KRT10, DCN, CD163, LRRTM1, NAALADL2, COPB2, PKDCC, CA3, TWF2, HRNR, CLTC, TSN, ACTBL2, MAN1A1, CREG1, ST3GAL6, SLC12A5, PSMB5, AK1, CDHR1, NDST1, COPA, EPB41L3, MDGA1, JAG2, KDR, VIM, CPB2, CCS, PRPF8, EPHA4, EIF5B, UBL4A, NME2, PDIA3, PRL, SERBP1, RBBP4, SELENOP, TOP1, HBE1, PDGFB, RRBP1, FARSB, ITIH4, PFN2, LAMB1, EIF5A, YME1L1, NPNT, SUGT1, GALNS, RPL19, H2BC12, TMEM132A, CADM1, S100A1, DAD1, B2M, STX12, IDUA, RPS14, C8G, RBP4, RPL27, FCN3, UBA2, VCAM1, NHERF1, PVR, MANSC1, EMILIN2, FGFR2, TMX4, TPT1, PIP, SEZ6L2, TGFBR3, PARK7, PEBP4, RPS10, CAPRIN1, MAK16, PSMD7, RELT, CRYAB, ERN1, MBP, BASP1, LYAR, MTSS2, JAM2, SEMA3G, H6PD, ENDOD1, RPS25, NIBAN1, GLG1, MAP2K1, SHMT1, COL5A2, SEMA3D, RAB11A, LMAN1, HDHD2, MET, LRTM2, PFKP, SORT1, COL28A1, VIP, PDHA1, TLN2, PCSK1, ADIPOQ, SERPINF2, NQO2, MATN3, RPS4X, IGFBP6, IFI30, PDIA6, PCMT1, RPL3, DPP7, TCN2, CALR, G3BP1, MSN, GRPEL1, LEFTY2, MARCKSL1, KLK7, RPL17, MIA, NME3, PEBP1, RPS23, KRT8, UST, CD276, TNC, EPHA7, DPP3, NSFL1C, CPAMD8, POFUT3, ITGAM, TMED2, FAS, CASP14, GPM6A, CD9, LMLN, SLC9D1, FCGBP, PPM1L, SSRP1, ATP2A1, MSR1, UBE2L3, CDH7, ROBO1, SVIL, RPF2, ITGB1, HSD17B11, HBA1, C5, CDK1, PTK7, CAPZA2, TXNRD2, LFNG, KPNA3, ASAH1, TAC3, MCM3, VASN, MFNG, CKAP4, L1CAM, RAB6B, RNASE2, STC2, FARSA, CNTNAP5, EIF3CL, PFN3, NOTCH3, EIF3K, CAMK2G, IAH1, CPXM1, IGLL5, SUPT16H, NSF, HNRNPL, CDH6, SEC62, LOXL1, XRCC6, DCC, CDH10, RPS17, RNF13, MCM6, TNR, NDUFV2, COL12A1, CLCNKB, SIGLEC9, GM2A, GTF2I, LAMP1, AOC3, PSMB7, NTRK2, ADAMTS8, OGN, PTPRD, RDX, BMP1, ANXA5, HSPB1, FGFR3, TRIP12, LSR, KRT81, LRG1, THBS3, EIF3H, PLXDC2, SLITRK3, GNPDA2, ARL8A, CACNA2D1, GPX3, NEFL, SEMA3F, NAGA, CD109, NRP2, TPM3, ATP6V1B1, RPS6, FUCA1, PLEC, CAMK2D, MILR1, TICAM2, TMEM106B, CDH15, MTHFD1, C8B, PDGFRA, RAB10, ITIH5, NENF, RANBP1, SERPINB6, CAT, ITGB2, EFTUD2, EIF3B, DTD1, KRT6A, RIMS2, FCGR3A, GPC6, TPPP3, SDF4, APOF, PABPC1, C1RL, CAV1, COLEC10, IRGQ, LARGE1, MT3, CORT, FGB, TNFSF12, EDNRB, THSD4, RARRES1, FKBP1A, EHD2, ACTR2, RILPL1, IGFBPL1, THBS1, COL6A3, EIF4A3, TOR1B, VGF, COMP, FZD7, SELL, TENM4, DDX6, EIF3F, MMP24, HAPLN2, LAMA4, RTCB, HNRNPA0, THOP1, NSG1, GALNT15, A1BG, NOTCH1, NUCB2, DDT, SDCBP, RARRES2, CCK, SHISA6, SEMA5A, SIRPB2, PCDHA13, HLA-DPB1, IL1RAPL1, SYNE3, PAK1, ASAH2, SLC6A15, HSPE1, PLA1A, NRP1, HYAL1, ATP2B2, ACP2, LAMC3, BLVRB, SNCB, MATN2, HSPH1, WIF1, C4B, NRCAM, NAPA, RPS16, FCMR, GPNMB, SOD1, TXNL1, SERPINA5, SMARCC1, DAG1, PPIA, CAPG, PDE3A, PAFAH1B1, PGLYRP2, P4HB, ACYP1, NETO1, GFAP, PTPRT, PSMD4, SIL1, VWA1, SERPINA7, SF3A1, RPS9, PSTPIP2, CELSR3, NDRG3, CHAD, MATR3, OXSR1, PRMT1, DDX3X, RNASE4, ATP1A2, NUDT5, IGFBP5, TBCA, STX1B, BMPR2, UBE2C, MFAP5, CHGB, FASN, CAND1, TUBA1B, PCSK5, EEF1B2, FUT9, ADGRL2, NPPA, NECTIN3, PLD3, CHST3, SFTPD, TSKU, FSTL5, ADAM29, S100A9, LDHA, GLRX, TMEM132B, EIF3G, H4C1, MANF, RTN4R, GIPC1, MCM4, SORCS3, NRXN3, SNRNP40, LRP1, DYNLL1, LRPPRC, H3-3B, HLA-DRA, NLGN1, LGALS3BP, PHB2, OGFRL1, SPINK5, RPL10A, OLFML3, RPL15, C8A, DNMT3A, BMP2, PYCR2, HBB, GPI, IMPA1, TMEM25, CTSW, GPLD1, ENPP2, LTA4H, CACNA2D2, CST3, CTSO, GALNT5, NXPH3, NEU1, GET3, MERTK, SCG5, APLP1, LY75, PRSS1, FAH, SELENOM, PSMC1, CFL1, DYNC1H1, HS6ST2, DNASE2, LAMA2, PRAP1, RGS10, ALDOC, VCP, HMCN1, COPS7A, SERPINI1, XRCC5, EIF3L, CBLN2, ANGPTL4, ALDH2, PSME3, BTD, FAM20C, C4A, DGCR2, GFRA2, HEBP1, CKM, RNF40, SH3BGRL, OTUB1, SPOCK1, CCL14, PCDHGA9, MIA3, PSMA7, MYOC, PSMD11, CNBP, ISLR, CERS2, BNIP3, BROX, ICAM1, JAM3, FSCN1, RPL30, ERO1A, ACLY, FBL, PM20D1, LRP4, DDR2, CADPS, HSPG2, SYT11, CTHRC1, PON1, PCBD1, BAG3, FSTL4, IL31RA, HTRA1, RIDA, AKR1C3, FUBP1, ASPRV1, AP2A1, NEFM, PRDX2, PCBP1, ACIN1, SSC5D, IGFBP4, SERPIND1, MDH1, FSTL1, PIGR, THY1, MKI67, NETO2, PTPRC, SGSM3, MOXD1, BID, AKR1B1, VMO1, MLIP, NCAM2, LTBP1, LAMP5, GNRH1, CSF2RA, FAM3C, AQP4, PEA15, DPP10, DLAT, CA14, CDH1, CRIP2, NLGN4X, PSMD12, HNRNPM, SLC1A5, RPS24, ANG, DKK3, C1QL1, SPTB, TPP1, DRAXIN, UBQLN2, CCDC93, VEGFC, TPM1, DDX39A, YWHAZ, DLST, H3C15, GOLIM4, GRM4, DPP4, NOTCH2, ST3GAL5, PDPN, EEF2, PTGES3, IGDCC4, ADAMTSL2, PPP2R1A, PCDHGA6, RPS3, SHBG, CANT1, ADM, EFEMP2, LAIR1, MYH10, CD200, MPST, DHX8, HLA-DPA1, PES1, SEMA6A, MGP, RCN3, CPXM2, MIF, NAPB, XXYLT1, SIAE, PITHD1, LRPAP1, ATP5F1B, CCDC3, MASP1, MYH9, PCDHGC5, CLU, GLOD4, ADAMTS2, CTPS1, SHISA7, NEFH, SDC2, EXT1, PFAS, MANBAL, RPL22, CP, NDRG1, LAMTOR5, AIF1, ESD, STAB1, GALNT16, C1S, ANXA11, SORCS1, FXYD6, HEXB, QPCT, UBE2N, JCHAIN, PLIN3, MCAM, GBE1, HBD, GRIA2, PSMD2, DCBLD1, CA2, APP, PRND, ATP1B1, SF3B1, DHH, ACTR1A, PDIA4, AKAP11, MMP17, ITIH1, CCT4, CLUL1, FLNC, NAP1L1, HSPE1-MOB4, SMARCE1, BCAN, CSE1L, GAA, PLG, MELTF, SERPINA10, ADAMTSL4, TPI1, NHERF2, ST8SIA3, PCDH8, C1orf56, PPT1, PCDH12, A2M, SSB, TMEM132D, MAPRE2, ST3GAL1, RGMA, CHST1, CD93, RELN, CLSTN1, LDLR, SELENBP1, ANGPTL1, HARS1, CNTN3, ARF3, SVEP1, UQCR10, ICAM5, PLXNB2, SAGE1, JAG1, CDV3, SERPINH1, AZGP1, FLG2, FAM234A, FOLH1, FETUB, ADAM22, DNER, POMGNT1, FGFBP2, RP1, SEC23IP, ORM2, PCSK1N, CFD, SDC3, FLRT2, ACTB, CANX, PTBP1, CSPG5, ELAVL1, EIF3A, IL1R2, RPS3A, CDH12, MYH11, ALDH1A3, GPC4, PIK3IP1, HYI, RCN1, NRN1, GOLM1, DNMT3B, THNSL1, CACNA2D3, CSF1, CDH9, SNRPA1, SHMT2, SRSF1, LYSMD3, METRNL, CGREF1, NTNG1, CNTNAP4, TLL1, GPR37, RPL23, RAB7A, PAGE5, FAM20A, CNTN4, GPC1, TYRO3, EPDR1, CA4, FGA, PYGB, PDGFA, ATRN, MMP14, KRT77, POMC, LILRB4, PRDX3, SLC3A2, NBR1, CRABP1, OSMR, MB, KIF5A, F13B, NOP58, PCDHB4, UBE2K, MGAT2, TGFBR2, MAP1B, GBA1, HSPA8, CCHCR1, PPIB, SGCE, PCDH17, S100B, RFNG, TAGLN2, CDC37, FBLN2, PLEKHB1, PLS3, PTPRR, GALNT13, EPHB4, FZD8, AIFM1, CCSAP, ADGRL1, ECM2, PCSK2, PLXNB3, F7, CORO1B, CRYZ, HSP90B1, SDC4, RCN2, APOC3, HNRNPA3, HAT1, FJX1, BST2, TM9SF3, ITIH3, MAN2A2, TBCB, RECK, VSIG4, PMCH, TRIM28, EDIL3, SERPINA3, EFNB3, IGFBP7, C1QL3, CSMD2, S100A4, ICAM2, YWHAB, CDH20, CNTNAP3, RPL24, TNFSF13B, CHST6, LILRA2, MYL6, ACO2, CALU, DNAH14, PAM, TRIL, PABPN1, CTTN, LRRC4B, FZD1, SLC2A1, S1PR1, COL18A1, EGFL8, PLD4, SRM, PDYN, S100A8, PCDHB15, PCYOX1L, ATF6B, LAMC1, MAT2A, CLMP, GOT2, DSG2, COPS3, MAG, PROS1, SMPD1, JOSD1, BACE1, CCL2, RIC3, SDHA, GDI1, DNAJB11, NALF1, CHST12, CELSR2, ALKAL2, SEPTIN7, CDH11, SLC16A1, LIAS, EFNB2, CSNK2B, APOM, B3GNT9, TRMT6, HLA-A, HLA-B, AHSG, GDI2, TCEAL3, COPB1, AMY2B, GALNT10, VNN1, CDH18, SLC24A2, PODN, SMOC1, PSMC5, HINT1, CCP110, MAP1LC3B2, CALCA, VDAC1, MTPN, SCG2, CDH5, COL4A1, FUT8, COL2A1, NACA, MCFD2, LCAT, NGB, FITM1, TMEM9B, DBH, TRNT1, SECTM1, FABP5, GP5, EPHB6, MAN1A2, AJAP1, HLA-C, ENTPD6, PSAT1, STIP1, ST6GAL1, ADK, ARHGDIB, LGI1, SNU13, TWSG1, PCBP2, SLITRK2, SEMA4B, ARHGAP36, SRSF3, CPSF6, TIMP2, SEMA4D, CBLN1, COL3A1, APEX1, HNRNPCL2, ADGRA3, RPS18, SCUBE2, APOE, SCIN, SQSTM1, GNAI2, TIMM13, HLA-DQA1, MGRN1, ADAMTS4, CPN1, GRIA4, PWP1, BPNT2, TRHDE, PCNA, ENO3, DNAJB2, ACTR3, NPW, OAF, FGFR1, EPHA10, ST6GAL2, DSG1, CPE, NLGN2, LRP11, NUDC, CRNKL1, RTBDN, IFT25, SERPINA4, NT5E, CLIC1, QPCTL, PCDHB14, GOLM2, IGLON5, DNASE1L2, SETSIP, F12, PON2, GNAS, CD59, RAP1A, SOD3, PACSIN1, SERPINB9, CRYM, ADIRF, NIT2, FBXO2, ADAMTSL1, PARP1, SUMF2, ENO2, OSCAR, NLGN3, PTGR2, TAGLN3, F5, ACP6, HSPA1B, NDST2, SNRPD1, DDAH2, C9, WSCD1, APMAP, MRC2, CTSF, SCAMP1, CD33, GMFB, FLG, DBN1, CRK, B4GAT1, CAPN1, COL5A1, ADAM15, TPM2, BPNT1, PCDH1, PCDHB10, LRIG2, HAPLN1, HAGH, CADM4, PACSIN2, LRRC59, NXPH4, CAPNS1, ENOPH1, GC, ADCYAP1, KRT16, NPTX2, PDAP1, EXTL1, NASP, HCN1, PPP3CA, PCSK6, MDH2, HOXB3, H2AZ1, MSTN, TOLLIP, B4GALT2, CPM, CDH23, ANXA6, RMDN1, PTPRK, MASP2, SGSH, ARL3, STX7, FLT3, FIBCD1, PRRT2, CCT8, PRSS35, CAMK2A, PSIP1, ATP1A3, ST6GALNAC5, APOA4, SEMA3A, NAXE, H1-4, SLC20A2, CYP2U1, C1QTNF5, CHMP4B, TARDBP, ZMPSTE24, RBMXL1, PA2G4, SULF2, MAN2B1, BTN3A2, EZR, PLXNA1, RPL18A, SEL1L, EPRS1, IGSF11, EIF2B5, GLDN, ALAD, ROBO2, TOMM22, AHNAK, VWA7, EFNA5, TOMM70, ADAM11, C1QTNF1, COL6A2, PROCR, NTM, SPTBN1, FCGR2A, BNIP3L, RPL9, C3AR1, LYZ, TMEFF1, PPP5C, EEF1A1, ACAT2, SCO2, NOP2, PRSS3, GABBR2, PZP, NPY, ERAP2, YKT6, HNRNPC, LOXL3, EPB41L2, RHBDL2, HNRNPA1, MMP2, YWHAH, LTF, SIGLEC14, CRP, LSP1, BAMBI, CCER1, BCAS1, LILRB1, TAGLN, MAN2B2, MSLN, DISP3, CCDC126, MRTO4, TOR1AIP2, SCN3B, RPL36A, ATP2A2, ADA2, PLXDC1, MXRA7, CXADR, PRNP, ADAMTS16, CNTNAP1, PRDX5, FBLN5, SEMA3E, HNRNPK, COX16, NUCB1, XYLT2, CNTN6, CNDP1, ATP2B3, SHISA9, CORO1C, UBXN1, ACTN1, UQCC4, LOC102724023, C1QTNF3, ROBO4, TPM4, C6, AIMP1, ABHD14B, B4GALT1, PCOLCE, CTSZ, ERP44, PSMC2, PPP1R1B, FRRS1L, ITPA, ADPGK, SF3A3, HEPACAM, SPRN, MPZ, GOT1, FAM241B, SLITRK1, MDGA2, FH, RARS1, MAPK1, MGAT1, LASP1, PCDHGA4, MESD, HPRT1, CSRP1, PLXNC1, BTN2A2, GSS, GRM1, BRINP2, RBP3, ATP6AP2, IL1R1, NPTX1, AKAP5, VIT, PPIC, FOLR2, SLC12A2, RPL6, APOC2, S100A7, CAD, B3GNT8, GFRA1, GRN, LRRN1, MAN1C1, S100A13, RNASET2, MAMDC2, CACHD1, NOMO1, PEPD, PSMA5, LGALS1, CDH2, GALNT17, EPHB1, PTPRU, TXNDC15, CKMT1B, EIF2S3, ATP1B2, PTGDS, SLITRK5, CRISPLD1, MYDGF, MAN2A1, CNPY4, FAU, H1-5, ACE, FABP6, LYVE1, MST1, NCAN, SLC39A6, GPR158, RPS19, MBL2, POFUT2, APOH, CTSC, COX7C, ARSG, ITM2B, FAP, GNB1, TUBB4B, CLN5, SEMA6D, PRPF19, YWHAE, VEGFD, SERPINE1, PCM1, NEDD4, AP2B1, FTSJ3, CTIF, HSP90AB1, HS6ST3, ALDH18A1, PPID, PPM1G, SPINT2, RPS12, HACD3, PTPRM, CRTAC1, CHIT1, RPLP2, SIRPG, GALNT11, ALYREF, ATCAY, AHCY, RRM1, TXNDC5, MARCO, NPPC, PSMC6, GUSB, B3GNT2, SNED1, CD44, RTN4RL1, CHST15, LRTM1, PDGFC, RAB4B, C1QBP, CPQ, RNF11, MAN1B1, CCDC80, CD99L2, BPGM, VEGFA, SET, SPOCK3, PRDX6, HNRNPF, OLFML1, HPX, HNRNPAB, RPL13A, C1QC, ARPC2, ADGRB1, PCDH10, RPL10, ALDOA, LMTK3, FAT2, EFNA1, SASS6, C1GALT1C1, B3GALNT1, HLA-DRB1, FGG, PCP4, ERBB3, HK2, RPL23A, ATP5F1C, ALCAM, PRPS1, SEMA3B, ADAMDEC1, SRGN, COLEC11, SERPINE2, FABP3, LGMN, CD248, SPARC, FMOD, CCT3, ACP1, LRP8, EMILIN3, DHX15, ADGRL3, PCDHGC3, LAMA5, EFHD1, RPL11, POFUT4, PSME1, SLC6A1, B3GAT3, ITGA7, AKAP12, MMP19, SFPQ, NELL2, VPS35, DPEP2, PENK, PSME4, RUVBL2, PON3, LBP, CDH19, NELL1, RPL26, REG1A, GAPDH, ATIC, PTPRS, OLFML2A, KIAA0319, B4GALNT4, CFHR3, DNAJC5, POLDIP3, TCP1, CHRDL1, IDH1, NPC2, CEL, ZG16, IGF2R, OGFOD3, HAPLN4, RPL14, ARHGDIA, MIX23, EGFLAM, OMG, TNFRSF21, CAP1, AEBP1, IPO5, FKBP2, FANCM, SUCO, MCM2, GSTO1, GDA, PDLIM5, PITPNA, ENPP4, PLXNA4, CDH3, CEMIP, APLP2, DMKN, BPIFA1, CTBS, MPZL1, CDH13, MANEA, APOD, ATP1A1, ERBB4, DNAJC3, EEF1G, HS6ST1, PHB1, C1QB, CHST8, DDB1, NCAM1, WFDC1, GDF11, ANTXR1, ERAP1, MANBA, LSAMP, BAG6, YBX1, COL11A1, TEX10, EMC1, SPOCK2, PROC, IDS, PGRMC1, NUDT2, AP2A2, CD74, PKM, ANXA1, HSP90AA1, CLIC4, LAIR2, C7, CSNK2A1, MGAT4A, STC1, PSAP, RGMB, A4GALT, CRB2, CLEC11A, F11, STMN3, SRPX, COL14A1, EXT2, WDR1, SELENOW, PNOC, PRELP, PCDH7, SMU1, APCS, LY6H, LSM5, PDGFRB, SLC25A4, NRXN1, PSMB1, EIF2S1, EIF6, YWHAG, TXNDC12, PTPRJ, RPN2, DSCAM, TMEM132C, CTSH, AGA, NCR3LG1, YBX3, SPESP1, EXTL2, HIBADH, FCGR3B, DBI, HNRNPH1, PGD, IPO9, IGSF1, LAP3, PRRT1, CSTB, SPON2, ADAMTS13, DNAJB9, CTSL, TIE1, RPS28, ME1, ADAM28, TMX3, SRSF7, TPBG, PLOD3, C1QA, DPT, KRT6B, P3H1, WNK1, GALNT4, UCHL1, NPM1, SLC39A10, QSOX1, ALDH1A1, U2AF2, CD55, BMP6, PTPRN, GSTM2, DNAJB1, ELFN2, PSMA2, NID1, HPR, EPHA5, ADAMTSL3, DYNC1I1, SERPINF1, SDC1, SCPEP1, CLIC6, DNASE1, AFM, PAK2, NUDT1, OLFM1, IGF2BP1, YARS1, ADSS2, CHST7, FAM171A1, TGFB1, FAIM2, ALDOB, TGFBI, TFF3, EBI3, CFI, PBDC1, SIRPB1, SAA4, PGM1, NXPH1, PRDX1, EEF1D, PCDHGA2, LMAN2, SF3B3, FAM177A1, BCHE, FAM3A, RPS7, RALA, PKD1, MAP1LC3A, HNRNPH3, GGCT, CUTA, LY96, CENPE, CARTPT, ITM2C, ATRNL1, SPARCL1, INTS4, ANGPTL7, LMNB1, CPLX2, GRID2, PCSK7, ETF1, COL6A1, BST1, EGFR, DPP6, GNPTG, RAB4A, SUSD2, IGFBP2, ACTN4, LTBP4, TMEM59L, RNH1, ITSN1, DNASE1L1, VWC2, PIANP, SSBP1, COTL1, PSMB3, VDAC2, OPALIN, CHRDL2, RNASE6, CFH, MYL12A, NAGLU, TPD52, RNASE3, ABI3BP, NAGPA, NPTXR, SRPX2, AMY2A, CALB1, NRSN2, ANPEP, NEO1, ABAT, APOL1, NTRK3, TLN1, GNS, MFAP4, SLC39A12, MGAT5, DSC2, F2, SNCG, DDR1, CNTNAP2, CRHBP, USP14, THAP4, STRAP, TNXB, PRSS8, PODXL, SMPDL3A, UCHL3, VTN, PI16, ADGRG1, CAPN2, ISLR2, FAM20B, GLUL, CBLN4, PSPC1, CILP, DES, BAX, ARPC4, NPTN, RGN, MINPP1, ILF3, WFIKKN2, PLA2G7, RPS11, SERPINC1, IMPDH2, FBN1, RPL7, CADM3, PSMC4, TARS1, TGOLN2, WDR45B, EIF4E, SERPINA1, PCYOX1, BPIFB1, RAN, PRG4, IGF2, RPL12, ALDH9A1, MOG, KRT14, SORCS2, ENPP5, NCSTN, HABP2, TMEM130, VSTM2A, ADAM9, PRKAR1A, S100A12, NDRG2, SEMA3C, NECTIN2, GLCE, JAML, RPN1, RAB18, CNTNAP3B, ABCE1, PLXNA3, LINGO3, MMRN2, APOB, C1QTNF4, PCDHGB4, TRH, PALM, GSTA4, TREM2, CORO1A, HEXA, PNP, GALNT6, CBLN3, STMN1, PCOLCE2, PSMD13, THBS2, PRKAR1B, LOC102724971, ADAM23, SERPINA6, CEND1, PPP2CB, ANP32E, PSMC3, SDK2, MCM5, KIT, LRRTM2, CTSB, DSC1, HNRNPD, F9, AKR1A1, FBLN7, PBXIP1, SYT7, CHST14, CTSS, FAM171A2, CTSD, INAFM2, ARSA, ADGRG6, SEMA4C, VSTM2B, GAP43, KLK6, NIF3L1, ZBTB17, FTH1, SAA2, CDON, SLITRK6, UBA1, UBE2I, RTN1, DDAH1, GAS6, UGGT1, SH3BGRL3, GABBR1, DSP, NRGN, LINGO1, PCDH19, RPS13, GRB2, TIMP1, PPP1R7, CNTN2, HRG, CLEC3B, APOC1, RPSA, CCER2, CD58, SEMA6B, YWHAQ, DNAJC7, TUBA1C, SNAP25, PGP, SCG3, FLRT3, PCDH9, RALY, OXR1, KLK11, PLPPR4, SLC8A2, CAMK2B, SLC4A1, SFTPB, UNC5C, SLC1A2, CNTN1, FKRP, PSMD1, MLEC, RPL8, SEZ6, PF4, APOA1, SCRN1, TYRP1, GGT7, PDCD6, EIF4B, CALB2, MXRA8, ATP6V1A, SLC38A10, TIAL1, SORL1, MGAT4B, PGAM1, D2HGDH, ZFPL1, HNRNPA2B1, RPL5, DSC3, ASPH, ASTN1, ARHGAP6, FLNB, LMNA, GJA1, DDX21, PCDHGB5, METRN, FGL2, PTPRF, KRT2, COPS4, DLD, KRT9, FUCA2, POSTN, RANBP2, PLXNB1, ITGAV, EDN3, SPTAN1, MYH7B, BTF3, LHPP, PXDN, ADAM12, PTPA, PLTP, CHST10, LCP1, CLSTN2, CA10, XYLT1, FIS1, UNC5D, SNCA, ACTA2, HBG2, PTMS, CNTN5, ADGRB3, ATP6AP1, TUBB2B, HMGB1, HGFAC, SUCLG2, B4GALT3, BMP7, MMRN1, FHAD1, IGSF21, PGK1, PODXL2, AXL, KLKB1, FDPS, RPL7A, SERINC1, PSMA6, CDH22, CPB1, RBM39, SERPINB1, HNRNPU, PVALB, SNRPB2, ST13, EIF3D, RPLP0, TF, SUMO3, NDRG4, PLOD1, CD84, PRDX4, PCDHB5, ITM2A, PPP1CA, GASK1A, UBQLN1, CST6, PAPPA2, PFN1, KNG1, CEACAM1, HSPA5, RCSD1, ENPP6, SYT1, PAFAH1B2, OVGP1, FCN2, MAPT, SNRNP70, TFRC, CCT6A, NRXN2, AGT, DARS1, CRISP3, FAT3, CBX5, SELENOS, CALM2, NHLRC3, SLC25A5, HEBP2, STX1A, INHBB, PTPRG, SEMA7A, CELF4, TUBB, BSG, TMSB4X, ESAM, ULBP2, HRC, TPD52L2, GANAB, ABHD14A, AGRN, ACTR8, RAB14, PCSK9, ETFB, COL9A3, TAC1, RPH3A, CCT7, NID2, PCDHGC4, ACAN, NOP56, IQGAP1, ITIH2, NUDT3, NTS, RTN4RL2, C1GALT1, C4BPA, CPNE8, GASK1B, WARS1, LNPEP, SCGB1A1, CTSA, ACYP2, RACK1, EFEMP1, NRN1L, LOC102723407, NONO, ST8SIA5, SNRNP200, SIRPA, ORM1, B4GALNT1, FLRT1, NFASC, FAM174A, ERLEC1, CDH4, CSPG4, CBR1, CD99, PDGFD, IL6ST, EIF4A1, CACYBP, BLMH, CPN2, EEF1A2, GSTP1, TMED10, DNAJA2, RTRAF, MPI, FKBP4, OMD, PRRT3, TTR, C3, RAB1A, TENM2, BZW1, VAPA, EXTL3, ST8SIA4, COL1A2, PPM1A, LDHB, CALY, SYT2, PDXP, SF3B6, CPA4, JPT1, MFGE8, CSTA, LUM, AP1B1, KLK10, ENG, SERPING1, SYNJ1, PLXNA2, LAMP2, ERVMER34-1, RPS27L, GSTT1, VWF, DSTN, FAHD1, F13A1, COCH, VCAN, CYRIB, IGFBP3, ST6GALNAC1, NEB, CFHR1, C1R, TMPO, RPL32, EMILIN1, EHD1, ARPC5, OLA1, OPCML, DPYSL2, VASP, CHL1, PRSS23, IGSF8, HK1, SPINT1, ART3, SKP1, FAT1, BDNF, GLO1, SMPDL3B, EIF2S2, SCRG1, PITPNB, LINGO2, EPHB2, PLCH1, VCL, CETP, ANXA2, TMEM132E, DDRGK1, THBS4, BRINP1, THSD7A, HNMT, EFNA3, PSMA3, MINDY1, CRIP1, GALNT7, SEMA4A, CAPZB, TIMP4, SCN4B, NEGR1, CHI3L2, SIRPD, MYLK, CHRD, ITPR2, GSTM4, CFL2, TXN, SPP1, ADAM10, ECM1, FHIP2A, GRP, DDOST, LAMB2, OLFML2B, KRT5, VSNL1, PLBD2, CDC50A, PTPRN2, BGN, DNM1, IGFBP1, DIPK1C, BIN1, CPD, SPON1, KREMEN1, GALNT18, RPL4, PDCD5, GSN, CST4, TALDO1, MRC1, TOP2B, CADM2, MARCKS, CLSTN3, ESM1, PRP4K, FABP1, AMPH, COL26A1, SELENOF, TXNRD1, RPS8, CHID1, LDLRAD2, EPHA6, ATAD1, CHGA, CAP2, FLNA, SEPTIN1, HEPH, ERMN, CDS2, HSPA13, KRT82, HSPA4, ARG1, SAA1, RSF1, FRZB, CFAP91, IL1RAP, SULT1E1, AMBP, COL16A1, ADA, NPDC1, FIBIN, CA1, GREM1, PAPLN, IL18BP, CDH8, LCN2, RUVBL1, CPA1, UBL3, C2, KHSRP, COLEC12, HYOU1, PRCP, RPS15A, TUFM, LGALS3, QSOX2, VAPB, TMED4, HEG1, RNASE1, GABARAPL2, LRP1B, FABP4, CYCS, ACSBG2, LUC7L, GGH, RPS2, LTBP3, MAT2B, ASPN, CCDC6, LRRC4, EHBP1L1, ALKBH6, UGP2, ECE1, KPNA2, NUCLEOLIN, HSPD1, SPDYE6, CXCL16, ADGRB2, CILP2, TMPRSS5, SCN1B, CSF1R, CACNB2, PREP, PMFBP1, GALC, ITFG1, TOP2A, HSPA9, PGAM2, DCD, KIAA1549L, EFNB1, BCAM, XPO1, IFNAR1, ZMIZ1, GLB1, CKB, RTN3, KCTD12, NECTIN1, GPR37L1, SUSD5, LIPA, UBC, HP, MANEAL, LTBP2, ADAM17, PROZ, CD14, SST, RMDN3, DCHS1, LRIG1, AARS1, DDX5, CYTL1, IGLL1, CAB39, TPP2, LAMB4, NBL1, FLT4, GSR, ADAMTS3, RBM14, IMP4, CA11, KRT1, MAPRE1, ACHE, PCDHAC2, SEMA6C, PTN, VAT1, DYNC1I2, ICOSLG, GGT5, CCT2, LAYN, TXNDC17, GALNT2, ACSL4, DMBT1, ALB, GCHFR, FBLN1, PFKL, RAB2A, ADAMTS1, SSR1, CPLX1, GALNT1, ELN
